Paper: PMC8549335
Source: Rummagene, which extracts columns of genes from supplementary tables. Genes are given as human symbols even where the study used another organism, and not in the table's order.

Column: 13148_2021_1186_MOESM2_ESM.xlsx-Table_over_discovery_CpGs-Unnamed_1
Caption: The top CpG in the Liu et al. discovery EWAS was cg0**2**  Additional file 2: Table S1. Which shows the replication results for the candidate-CpG association study on alcohol consumption
Genes (241): ABHD14B, ABHD15, ACTB, ACTR3C, ADGRD1, AHDC1, AKAP12, AMOTL1, ANKRD11, ANKS3, APOLD1, ARHGEF3, ARID1A, ATOX1, ATP5MC2, B4GALNT1, BAG6, BCAN, BMP2, C10orf105, C1RL, CARD11, CCDC106, CCDC71, CCDC88C, CDC7, CDH2, CDH23, CES3, CHLSN, CISD3, CNTF, COMMD7, CPT1A, CRISPLD1, CSNK1D, CTIF, CTPS1, DBNDD2, DCPS, DDX6, DENND2D, DGKA, DGKZ, DHX16, DIAPH1, DMTN, DNMT3A, DNMT3B, DOCK9, DYRK2, ECHDC2, EDEM1, EFCC1, EHD4, EIF4E3, ELK3, ELN, ESAM, ETV6, EXOSC10, EZR, FAM219A, FCMR, FGF18, FGFBP2, FLCN, FLI1, FOXN3, GABBR1, GABRD, GAL3ST4, GASK1B, GATAD2B, GNPTAB, GPT2, GRAP2, GRB10, HDAC4, HEMK1, HEXIM1, HLA-E, HMGA1, HNRNPA1, HNRNPF, ID3, IGF2R, IL6R, INPP4A, INTS13, IRAG1, IRF2BPL, IRS1, ITIH1, ITPR3, JARID2, JDP2, KANK2, KCNQ1, KIF13A, KIF17, KIF1C, LDB2, LETM1, LIMD1, LMNA, LOXL2, LRATD2, LRP5, LRRC8D, LSM14A, LSP1, LTK, MACROD2, MAD1L1, MBNL1, MCM2, MGAT5B, MIDEAS, MLNR, MPDU1, MSI2, MTMR4, MYO1C, NAV1, NDUFC1, NFIC, NFIX, NMRAL1, NR2F6, NRXN2, NSD1, NUCKS1, NUCLEOLIN, NUDT4, NUP210, P3H4, PARP1, PARP3, PDE6A, PDF, PEA15, PGF, PHGDH, PITPNM1, PKM, PLA2G2C, PLD4, PLEKHG4, PNKD, POU2AF3, PPIF, PRDM16, PRKAG2, PRRT1, PRXL2A, PSMD1, PTK6, PTK7, PTPRCAP, PYCR1, RAB34, RAD51B, RARA, RASL10B, RAVER1, RCC2, RERE, RGS10, RHOF, RIN3, RIPOR1, RNF144A, ROM1, RPL36AL, RPS3, RREB1, RUNX1, SACK1F, SBK1, SCAP, SCARB1, SETBP1, SH2D3A, SHBG, SKI, SLC16A1, SLC16A3, SLC1A5, SLC25A42, SLC2A4RG, SLC35E3, SLC37A1, SLC38A10, SLC38A2, SLC43A1, SLC52A3, SLC5A10, SLC7A11, SLC7A5, SMAD3, SMAD6, SMPD3, SNTG1, SOX18, SPATA13, SPOCK2, SPTBN1, STARD10, STC2, SUSD6, TAOK2, TBC1D24, TBL1XR1, TENM4, TERF2, TMEM45B, TMEM51, TNF, TOP1MT, TPST2, TRA2B, TRERF1, TUBA8, TVP23A, TXLNA, TXNIP, UBALD1, VAMP2, VPS52, WARS1, WT1, XPO6, XYLT1, ZBTB7B, ZFAND4, ZFHX3, ZNF217, ZNF318, ZNF710, ZNRF1
